Paper: PMC12654944
Gene lists read by software from the paper's tables and supplementary files (Rummagene). Names were converted to human gene symbols, whatever the organism studied; row order is not kept.

Column: pone.0337712.s001.xlsx-LTS0004651-Common_name
Genes (90): ABCB1 ABCC1 ABCG2 ACHE ADORA1 ADORA2A AHR AKR1A1 AKR1B1 AKR1B10 AKR1C1 AKR1C2 AKR1C3 AKR1C4 AKT1 ALK ALOX12 ALOX15 ALOX5 APEX1 APP ARG1 AURKB AVPR2 AXL BACE1 CA1 CA2 CA3 CA4 CA6 CA9 CAMK2B CD38 CDK1 CDK2 CDK6 CSNK2A1 CXCR1 CYP19A1 CYP1B1 DAPK1 DRD4 EGFR ESR2 ESRRA F2 FLT3 GLO1 GPR35 GSK3B HSD17B1 HSD17B2 IGF1R INSR KDR MAOA MAPT MET MMP12 MMP13 MMP2 MMP3 MMP9 MPG MPO MYLK NEK2 NOX4 PARP1 PIK3CG PIK3R1 PIM1 PKN1 PLA2G1B PLK1 PTK2 PTPRS PYGL SLC22A12 SRC SYK TERT TNKS TNKS2 TOP1 TOP2A TTR TYR XDH

Column: pone.0337712.s001.xlsx-LTS0012956-Common_name
Genes (87): ABCB1 ADK ADORA1 ADORA2A ADORA3 AR ATP2A1 AURKA AURKB AXL CAPN1 CAPN2 CASP1 CASP3 CASP8 CCR1 CDK1 CDK2 CDK4 CDK5 CDK7 CDK9 CFD CRHR1 CTSD CTSK CX3CR1 CXCR2 DYRK1A ELANE F10 F2 F2R FDFT1 FLT3 FYN GALR1 GALR2 GSTM1 HCRTR1 HCRTR2 HMGCR HSD11B1 IARS1 IGF1R INSR ITK JAK2 JAK3 JUN KCNA3 LCK MAP3K5 MAPK10 MAPK14 MAPK3 MET NOS2 NTRK1 OXTR P2RX7 PAK4 PCSK7 PDE10A PDE3A PDE3B PDE4C PDE4D PRKCA PRKCB PRKCD PRKCE PRKCG PRKCH PRKCQ PTGS2 PTPN1 ROCK1 ROCK2 SMYD2 SRC SYK TERT TLR9 TYRO3 YES1 ZAP70

Column: pone.0337712.s001.xlsx-LTS0018008-Common_name
Genes (92): ABCB1 ABL1 ADA AR AURKA AURKB CCR1 CDK1 CDK2 CDK8 CFD CHEK1 CNR1 CNR2 CXCR1 CYP19A1 CYP2C9 CYP2D6 CYP3A4 CYP51A1 DGAT1 F2R F2RL1 FYN GRM5 HCRTR1 HCRTR2 HMGCR HSD11B1 HSD3B2 HTR6 IARS1 IL6ST JAK2 JAK3 KCNK3 LRRK2 MAPK1 MAPK10 MAPK14 MAPK3 MAPK8 MAPK9 MDM2 MERTK MET MMP1 NPY5R NR1I2 NTRK1 P2RX3 P2RX7 PAK1 PARP1 PCSK7 PDE10A PDE2A PDE3A PDE3B PDE4B PDE4D PDE7A PER2 PGR PIK3CB PIK3CD PIM1 PIM2 PIM3 PPARG PRCP PRKCA PRKCD PRKCE PTGS1 PTGS2 PTPN1 PYGL REN ROCK1 ROCK2 ROS1 S1PR2 SCN9A SMO SMYD2 SORD SRC TACR3 TGM2 TRPV4 YES1

Column: pone.0337712.s001.xlsx-LTS0027481-Common_name; pone.0337712.s001.xlsx-LTS0128050-Common_name
Genes (14): AKR1B1 ALOX5 CA1 CA2 CA3 CA4 CA5B CA6 CA9 ESR2 MMP1 MMP2 MMP9 PTPN1

Column: pone.0337712.s001.xlsx-LTS0042292-Common_name
Genes (11): ACHE ADRA2A ADRA2C AKR1B1 CA2 CA4 NMUR2 NOX4 NQO2 RPS6KA3 XDH

Column: pone.0337712.s001.xlsx-LTS0062693-Common_name
Genes (85): ADORA1 ADORA2A ADORA2B AR ATP2A1 BRD4 CAPN1 CAPN2 CDK9 CTSB CTSK CTSS CTSV CYP19A1 EIF4H ELANE F10 F2RL1 FLT3 FPR1 FPR2 GLI1 GLP1R GRIN2B GRM5 GSTM1 HIF1A HMGCR HRH3 HRH4 HSD11B1 IARS1 IDH1 IDO1 IGF1R JAK1 JAK2 JAK3 JUN KCNA3 LIPE MAPK10 MAPK14 MAPK8 MCL1 MET MKNK1 MTNR1A MTNR1B NAAA NOS2 NQO2 P2RX7 PABPC1 PARP1 PCSK7 PDE10A PDE4B PDE4D PDE7A PLEC POLA1 POLB PPOX PRKCA PRKCB PRKCD PRKCE PRKCH PRKCQ PSEN1 PSEN2 PTGS2 PTPN1 ROCK2 SCN10A SIGMAR1 SUMO1 TDO2 TERT TLR4 TLR9 TNKS2 TRPV4 VAV1

Column: pone.0337712.s001.xlsx-LTS0067813-Common_name
Genes (24): ABCB1 ABCG2 ADORA1 ADORA2A ADORA3 AKR1B1 AKT1 APP BACE1 CA2 CA4 CA6 CA9 CYP1B1 EGFR F2 HSD17B2 IGF1R MCL1 NOX4 OPRD1 PIM1 PLG XDH

Column: pone.0337712.s001.xlsx-LTS0072121-Common_name
Genes (86): ABCB1 ABCC9 ADAM17 ADORA1 ADORA2A ADORA3 AMPD3 AR ATP2A1 AURKA AURKB BDKRB1 CAPN1 CAPN2 CASP1 CASP8 CDK1 CDK2 CDK4 CDK5 CDK7 CDK9 CFD CHRM3 CHRM5 CTSD CXCR1 CXCR2 DGAT1 DYRK1A F10 F2 GSTM1 HCRTR1 HCRTR2 HPGDS HSD11B1 IARS1 IDO1 IL6ST JAK2 JAK3 JUN KCNA3 KCNH2 KIF11 LIMK2 LIPG LRRK2 MAPK1 MET MMP1 MMP3 MYLK NOS2 NPY5R NTRK1 OPRK1 OPRL1 P2RX7 PARP1 PDE10A PDE2A PDE4D PIM1 PIM2 PIM3 PRCP PRKCA PRKCB PRKCD PRKCE PRKCG PRKCH PRKCQ PSEN1 PSMB5 PTGS2 PTPN1 REN SIGMAR1 SMO TERT TLR9 TRPV4 VAV1

Column: pone.0337712.s001.xlsx-LTS0079843-Common_name
Genes (85): ABCB1 ADORA1 ADORA3 ALOX5AP AR ATR AURKA AURKB AVPR2 BCL2 BRAF C5AR1 CALCRL CCKBR CCR1 CCR5 CDK1 CDK2 CDK4 CDK7 CSF1R CTSB CTSD CTSK CTSL CTSS CX3CR1 CXCR2 CYP19A1 CYP2C9 CYP3A4 DRD3 DUT DYRK1A F10 GBA1 GCK GSTM1 HCRTR1 HCRTR2 HMGCR HSD11B1 HTR2A HTR2C HTR6 IARS1 IGF1R ITK KCNA3 KCNH2 KCNK3 KIT LIMK1 MC4R MDM2 MDM4 MMP1 MMP3 NPY5R OXTR P2RX3 PDE10A PDE2A PDE4D PER2 PGR PIM1 PIM2 PLK1 PPARG PRCP PRKCA PRKCD PRKCE PTGS2 PTPN1 RAF1 REN S1PR2 SCD SMO SYK TACR1 TACR3 TRPA1

Column: pone.0337712.s001.xlsx-LTS0080627-Common_name
Genes (20): ABCB1 ABCG2 ADORA1 ADORA2A ADORA3 AKR1B1 ALOX5 APP BACE1 CYP1B1 HSD17B1 HSD17B2 KIT MCL1 NOX4 OPRD1 OPRM1 PLG PTGS2 SYK

Column: pone.0337712.s001.xlsx-LTS0089156-Common_name
Genes (20): ACHE ADORA1 ADRA2A ADRA2C AKR1B1 ALOX5 CA2 CA4 CD38 IL2 NMUR2 NOX4 NQO2 PDE5A PTGS2 RPS6KA3 SLC29A1 TERT TNF XDH

Column: pone.0337712.s001.xlsx-LTS0090650-Common_name
Genes (90): ADORA1 AKR1B1 AKT1 AURKA AURKB BRD3 BRD4 CA9 CAPN1 CAPN2 CCR1 CCR3 CCR5 CFD CHRNA7 CMA1 CNR1 CREBBP CRHR1 CSF1R CTSB CTSG CTSK CTSL CTSS DPP4 DUT DYRK1A ELANE EPHX2 ESR2 F10 FAP GRM5 HCRTR1 HCRTR2 HDAC3 HDAC8 HRH3 HRH4 HTR2A HTR2B HTR2C IDH1 IDO1 IGF1R ITK JAK2 KIF11 KNG1 LRRK2 MAOB MAPK1 MAPK14 MAPK8 MMP1 MMP3 MTNR1A MTNR1B NAT1 NPY5R NQO2 NTRK1 P2RX7 PARP1 PDE10A PDE2A PDE4B PDE5A PDE7A PDE9A PFKFB3 PIM1 PIM2 PKN2 PLK1 PPIA PREP PTGER1 PYGL REN ROCK1 ROCK2 RPS6KB1 SCN10A SHH SIGMAR1 TDO2 TRHR TRPV1

Column: pone.0337712.s001.xlsx-LTS0100695-Common_name
Genes (87): ABCB1 ABL1 ADORA1 ALOX5AP APP AR AVPR2 BAD BCL2 BRAF CACNA2D1 CACNA2D2 CCR1 CCR5 CDK2 CDK5 CDK7 CDK9 CETP CFD CMA1 CRHR1 CTSB CTSD CTSG CTSK CTSS CX3CR1 CXCR2 CYP19A1 CYP2C9 CYP3A4 DRD1 DRD3 DRD4 F10 F2R F2RL1 GHSR GNRHR GRM5 GSTM1 HCRTR1 HCRTR2 HDAC6 HDAC8 HMGCR HSD11B1 HTR2A HTR2C IARS1 IGF1R KCNH2 KIF11 LRRK2 MAPK14 MAPK8 MET MMP1 MMP3 NAMPT NPY2R NPY5R OPRL1 P2RX3 PDE10A PDE4D PER2 PGR PPARG PRCP PRKCA PRKCD PRKCE PSMB9 PTGS2 PYGL REN SCARB1 SCN9A SIGMAR1 SLC6A5 SMO SYK TLR7 TLR8 TSPO

Column: pone.0337712.s001.xlsx-LTS0121397-Common_name
Genes (89): ABCB1 ABCC1 ABCG2 ACHE ADORA1 ADORA2A ADORA3 AHR AKR1B1 AKT1 ALK ALOX12 ALOX15 ALOX5 APP AR AURKB AVPR2 AXL BACE1 BCHE CA1 CA2 CA3 CA4 CA6 CA9 CAMK2B CDK1 CSNK2A1 CXCR1 CYP19A1 CYP1A1 CYP1A2 CYP1B1 DAPK1 DRD4 EGFR ESR1 ESR2 ESRRA F2 FLT3 GLO1 GPR35 GRK6 GSK3B HSD17B1 HSD17B2 IGF1R KCNA3 KDR KIT MAOA MCL1 MET MMP13 MMP2 MMP3 MMP9 MPG MPO NEK2 NOS2 NOX4 NTRK2 ODC1 OPRD1 OPRM1 PFKFB3 PIK3CG PIK3R1 PIM1 PKN1 PLA2G1B PLA2G2A PLG PLK1 PTGS2 PTK2 PTPRS PYGL SLC22A12 SRC ST6GAL1 SYK TERT TYR XDH

Column: pone.0337712.s001.xlsx-LTS0141233-Common_name
Genes (90): ABCB1 ABCC9 ADORA1 ADORA2A ADORA3 AMPD2 AR ATP2A1 AURKA AURKB AXL CAPN1 CASP1 CASP3 CASP8 CCR1 CDK1 CDK2 CDK4 CDK5 CDK7 CDK9 CFD CTSS CXCR1 DYRK1A F10 F2 F2R FAP FYN GALR1 GALR2 GRM5 GSTM1 HCRTR1 HCRTR2 HSD11B1 HTR7 IARS1 ITK JAK2 JAK3 JUN KCNA3 KCNK3 KIF11 LCK MAP3K5 MAPK10 MAPK14 MET NOS2 NTRK1 OPRK1 OPRL1 OXTR P2RX3 PCSK7 PDE10A PDE2A PDE3A PDE3B PDE4B PDE4D PDE7A PFKFB3 PIM1 PIM2 PIM3 PRKCA PRKCB PRKCD PRKCE PRKCG PRKCH PRKCQ PSEN1 PTGS2 PTPN1 ROCK1 ROCK2 SMYD2 SRC TACR3 TERT TLR9 TSPO TYRO3 YES1

Column: pone.0337712.s001.xlsx-LTS0158066-Common_name
Genes (88): ABCB1 ABCC9 ADORA1 ADORA2A ADORA2B ADORA3 AR AURKA AURKB AXL CAMK2D CASP1 CCR1 CDC7 CDK1 CDK2 CDK8 CDK9 CES2 CFD CNR1 CNR2 CRHR1 CTSD CYP19A1 DYRK1A FKBP5 FYN HDAC6 HMGCR HSD11B1 IGF1R IL6ST JAK3 KCNK3 KIF11 MAP2K1 MAPK1 MAPK10 MAPK14 MAPK8 MAPK9 MDM2 MERTK MET MMP1 MMP3 NAMPT NPY5R NR1I2 NR3C1 NTRK1 OPRL1 OXTR P2RX3 P2RX7 PDE10A PDE2A PDE3A PDE4B PDE4D PDE7A PDPK1 PER2 PGR PIK3CB PIM1 PIM2 PIM3 PPARG PRKCA PRKCB PRKCD PRKCE PRKCG PRKCH PRKCQ PTGS1 PTGS2 PTPN1 PYGL REN ROS1 SRC TGM2 TYRO3 VHL YES1

Column: pone.0337712.s001.xlsx-LTS0177245-Common_name
Genes (6): ADORA1 AR ATP2A1 PRKCA PTGS2 TERT

Column: pone.0337712.s001.xlsx-LTS0180048-Common_name
Genes (77): ABCB1 ABCC1 ACE ACE2 ADAM17 ADAMTS4 ADAMTS5 ADORA1 ADORA2A AGTR1 ALOX5AP AR ATP2A1 CAPN1 CCKBR CCR9 CFD CMA1 CPA1 CTSA CTSB DHODH ECE1 EDNRA EDNRB EPHX2 F2 F2RL1 FDFT1 GLI1 GRM2 GSTM1 HCAR2 HMGCR HSD11B1 IARS1 ITGA4 ITGAV JUN KCNA3 LDHA LPAR2 MCL1 MDM2 MME MMP1 MMP14 MMP3 MMP7 MMP8 NOS2 NR1H4 NTSR1 PCSK7 PDCD4 PDE4D PIN1 POLB PRKCA PRKCB PRKCD PRKCE PRKCH PRKCQ PSMB5 PTGDR PTGDR2 PTGER1 PTGER3 PTGS1 PTGS2 PTPN1 RBP4 TACR3 TERT TLR9 TRPV4

Column: pone.0337712.s001.xlsx-LTS0180646-Common_name
Genes (89): ADORA1 ADORA3 AR ATP2A1 AURKA AURKB AXL BRD2 BRD3 BRD4 CACNA1H CASP3 CCKBR CCR1 CDK1 CDK2 CDK9 CFD CHEK1 CHRNA7 CREBBP CTSB CTSK CTSL CTSS CXCR1 CYP51A1 F2 F2R FDFT1 FGFR1 FLT1 GHSR GSTM1 HCRTR1 HCRTR2 HMGCR HSD11B1 IARS1 IDH1 ITK JAK1 JAK2 JAK3 JUN KCNA3 KIF11 LCK MAPK14 MAPK8 MDM2 MET MMP1 NTRK1 P2RX3 PCSK7 PDE10A PDE11A PDE2A PDE3A PDE4B PDE4D PDE7A PFKFB3 PIM1 PIM2 PIM3 PRKCA PRKCB PRKCD PRKCE PRKCG PRKCH PRKCQ PTGS1 PTGS2 PTPN1 PYGM ROS1 RPS6KA2 SCD SLC16A1 SMO SMYD2 TERT TLR9 TSPO TYRO3 VAV1

Column: pone.0337712.s001.xlsx-LTS0188255-Common_name
Genes (91): ABCB1 ABCC1 ABCG2 ACHE ADORA1 ADORA2A ADORA3 AHR AKR1A1 AKR1B1 AKR1C1 AKR1C2 AKR1C3 AKR1C4 AKT1 ALK ALOX12 ALOX15 ALOX5 APEX1 APP ARG1 AURKB AVPR2 AXL BACE1 BCHE CA1 CA2 CA3 CA4 CA6 CA9 CAMK2B CD38 CDK1 CDK2 CDK6 CSNK2A1 CXCR1 CYP19A1 CYP1B1 DAPK1 DRD4 EGFR ESR2 ESRRA F2 FLT3 GLO1 GPR35 GSK3B HSD17B1 HSD17B2 IGF1R INSR KDR KIT MAOA MAPT MCL1 MET MMP13 MMP2 MMP3 MMP9 MPG MPO MYLK NEK2 NOX4 OPRD1 OPRM1 PIK3CG PIK3R1 PIM1 PLA2G1B PLG PLK1 PTGS2 PTK2 PTPRS PYGL SLC22A12 SRC ST6GAL1 SYK TERT TOP2A TYR XDH

Column: pone.0337712.s001.xlsx-LTS0190404-Common_name
Genes (88): ADAM10 ADORA1 ADORA2A ADORA2B AKR1B1 AKT1 ASAH1 BRAF BRD2 BRD3 BRD4 CA2 CAPN1 CAPN2 CCKBR CCR5 CDK9 CFD CHRNA7 CMA1 CSF1R CTSB CTSG CTSK CTSL CTSS CTSV DPP4 DUT ELANE EPHB4 EPHX2 F10 FAP FGFR1 GHSR GPBAR1 HCRTR1 HCRTR2 HTR2A HTR2C HTR6 JAK1 JAK2 JAK3 JUN KCNH2 KIF11 LGMN LIPE MAOB MAPK10 MAPK14 MAPK8 MET MMP1 MMP14 MMP3 MTNR1A MTNR1B NAMPT NQO2 NTRK1 OPRM1 P2RX7 PARP1 PDE4A PDE4B PDE4C PDE4D PDE5A PDE9A PDF PIM1 PLAT PLK1 PREP SCN10A SCN9A SHH SIRT1 SLC27A4 TGM2 TRHR TRPA1 TSPO XPNPEP1 XPNPEP2

Column: pone.0337712.s001.xlsx-LTS0225528-Common_name
Genes (91): ADORA1 ADORA3 ADRA1D AR ATP2A1 AXL CASP3 CASP7 CCR1 CDK1 CDK2 CDK9 CFD CHEK1 CHRNA7 CTSB CTSL CTSS CXCR1 CXCR2 CYP51A1 EHMT2 ELANE EPHB4 F10 F2 F2RL1 FDFT1 GCK GLI1 GSTM1 HCRTR1 HCRTR2 HIF1A HMGCR HSD11B1 HTR7 IARS1 JAK2 JUN KCNA3 KIF11 MAP2K1 MAP3K20 MAPK10 MAPK14 MAPK8 MAPK9 MDM2 MET MMP1 NTRK1 P2RX3 P2RX7 PCSK7 PDCD4 PDE10A PDE2A PDE4D PFKFB3 PIM1 PIM2 PIM3 POLB PRKCA PRKCB PRKCD PRKCE PRKCG PRKCH PRKCQ PSMB1 PSMB2 PSMB5 PTGS2 PTPN1 PYGM ROS1 RPS6KA2 SLC16A1 SUV39H1 TERT TGFBR1 TGFBR2 TLR4 TLR9 TSPO TUBB1 TXNRD1 TYRO3 VAV1

Column: pone.0337712.s001.xlsx-LTS0226006-Common_name
Genes (91): ABCB1 ACP1 ADAM17 ADORA1 ADRA1A ALOX5AP AR ATP2A1 AVPR2 BDKRB1 CALCRL CAPN1 CASP1 CASP3 CASP6 CASP7 CASP8 CCKBR CCR1 CCR5 CDK1 CDK4 CDK5 CDK9 CFD CRHR1 CSNK1A1 CTSD CTSK CTSL CTSS CXCR1 CYP19A1 DRD3 DRD4 DYRK1A F10 GSTM1 HCRTR1 HCRTR2 HMGCR HTR7 IARS1 IGF1R JAK1 JAK2 KCNA3 KCNH2 KDM1A KDR LIMK1 LRRK2 LTB4R MAPK1 MAPK14 MAPK8 MC1R MC3R MC4R MC5R MCL1 MDM2 MMP1 MMP2 MMP3 NPY5R OXTR P2RX3 PCSK7 PDCD4 PDE10A PDE4D PDPK1 PER2 PGR PPARG PRCP PRKCA PRKCD PRKCE PRKDC PTGS2 PTPN1 PYGL REN ROCK1 ROCK2 SCN9A SMO SYK TACR1

Column: pone.0337712.s001.xlsx-LTS0228581-Common_name
Genes (87): ABL1 ADORA2A ADORA2B ADORA3 AR AURKA AURKB AXL CASP3 CASP7 CCR1 CDC25A CDK1 CDK2 CDK8 CES2 CFD CNR1 CRHR1 CSF1R CYP19A1 CYP51A1 DYRK1A ERBB2 EZH2 F10 FASN GRM5 HCRTR1 HCRTR2 HMGCR HSD11B1 HSD17B2 IARS1 IKBKE IL6ST ITK JAK1 JAK2 JAK3 KCNA3 KCNK3 MAP2K4 MAP2K7 MAPK1 MAPK10 MAPK12 MAPK13 MAPK14 MAPK3 MAPK8 MAPK9 MDM2 MERTK MET NR1I2 P2RX3 PARP1 PDE10A PDE3A PDE3B PDE5A PFKFB3 PGR PIK3CB PIK3CD PIK3CG PLCG1 PPARG PRKCA PRKCB PRKCD PRKCE PTGS1 PTGS2 PTPN1 PYGL REN S1PR2 SMO SMYD2 SORD SYK TACR3 TBK1 TGM2 TYRO3

Column: pone.0337712.s001.xlsx-LTS0232029-Common_name
Genes (86): ADORA1 AHR AKR1B1 AKT1 AURKA AURKB BRD3 CA9 CACNA1G CAPN1 CAPN2 CDK2 CFD CHEK1 CHRNA7 CMA1 CNR1 CREBBP CSF1R CTSB CTSC CTSG CTSH CTSK CTSL CTSS DYRK1A ELANE EPHX2 ESR2 F10 F2R FAP GRM5 HCRTR1 HCRTR2 HDAC3 HDAC8 HRH3 HRH4 HSP90AA1 HTR2B IDO1 JAK2 KCNJ11 KDR KNG1 LRRK2 MAP2K1 MAPK1 MAPK14 MAPK8 MET MMP13 MTNR1A MTNR1B NAT1 NPEPPS NPY5R NQO2 NTRK1 P2RX7 PARP1 PDE10A PDE2A PDE3A PDE3B PDE4C PDE5A PFKFB3 PIM1 PPIA PRCP PREP PSMB5 PTGER1 PYGL RPS6KB1 S1PR2 SCN10A SCN9A SHH TDO2 TGM2 TRHR TRPA1

Column: pone.0337712.s001.xlsx-LTS0262015-Common_name
Genes (84): ACE ACE2 ADAM12 ADAMTS5 ADORA1 ADORA2A AGTR1 ALOX5AP AR ATP2A1 BCL2 CAPN1 CAPN2 CASP1 CCKBR CCR9 CFD CMA1 CPA1 CTSA CTSB CTSL CTSS CXCR2 DAGLA DHODH ECE1 EDNRA EDNRB F11 F2RL1 FABP3 FDFT1 GLI1 GPBAR1 GSTM1 GYS1 HCAR2 HCRTR2 HSD11B1 IARS1 ITGA4 ITGAV JUN KCNA3 KEAP1 KLKB1 LPAR2 MAP3K5 MCL1 MDM2 MME MMP14 MMP3 MMP8 NOS2 NR1H4 NTSR1 OXTR PCSK7 PDCD4 PDE4D PIN1 POLA1 POLB PRKCA PRKCB PRKCD PRKCE PRKCH PRKCQ PSMB5 PTGDR2 PTGER1 PTGER3 PTGS2 PTPN1 PTPN22 ST14 TACR3 TERT TLR9 TRPM8 TRPV4

Column: pone.0337712.s001.xlsx-LTS0268893-Common_name
Genes (84): ABCB1 ABL1 ADAM17 ADORA1 ADORA2A ADRA1A ALOX5AP AMPD3 APP AR ATP2A1 BRAF CALCRL CAPN1 CASP1 CCKAR CCKBR CCR1 CCR5 CDK1 CDK2 CDK4 CDK5 CDK7 CDK9 CFD CRHR1 CTSD CX3CR1 CXCR1 CXCR2 CYP19A1 DYRK1A ERBB2 F10 F2R GRM5 GSTM1 HCRTR1 HCRTR2 HMGCR HTR2A IARS1 IGF1R IL6ST KDR KLK5 MAP2K1 MAPK10 MAPK14 MAPK8 MC1R MC4R MDM2 MMP1 MMP3 NPY5R OPRL1 P2RX3 PARP1 PCSK7 PDE10A PDE2A PDE4D PER2 PGR PIM1 PIM2 PIM3 PPARG PRCP PRKCA PRKCD PRKCE PTGS2 PTPN1 PYGL REN SMO TACR1 TK1 TLR7 TLR8 TRPV4

Column: pone.0337712.s001.xlsx-LTS0273651-Common_name
Genes (92): ABCB1 ADK ADORA1 ADORA2A ADORA3 AR ATP2A1 AURKA AURKB AXL BACE2 BRD3 BRD4 CASP1 CASP3 CCKBR CCR1 CDK1 CDK2 CDK5 CDK7 CDK9 CFD CTSB CTSD CTSL CYP51A1 DYRK1A F10 F2 F2R FYN GALR1 GALR2 GSTM1 HCRTR1 HCRTR2 HMGCR HSD11B1 HTR7 IARS1 JAK1 JAK2 JAK3 JUN KCNA3 KCNK3 KIF11 MAP2K1 MAPK10 MAPK14 MAPK8 MAPK9 MDM2 MET NOS2 NTRK1 OXTR P2RX7 PCSK7 PDE10A PDE2A PDE3A PDE3B PDE4B PDE4C PDE4D PIM1 PIM2 PIM3 PRKCA PRKCB PRKCD PRKCE PRKCG PRKCH PRKCQ PSEN1 PTGS2 PTPN1 REN SMYD2 SPHK1 SPHK2 SRC TACR3 TERT TK1 TSPO TYK2 TYRO3 YES1
